Paper: PMC11520132
Source: Rummagene, which extracts columns of genes from supplementary tables. Genes are given as human symbols even where the study used another organism, and not in the table's order.

Column: 12864_2024_Article_10913.nxml-Table_3-Gene
Genes (63): ABCA1 ACER3 ANK2 ANLN ARHGAP10 B3GNT6 CALCRL CCDC80 CEACAM1 CEBPD COL15A1 COL18A1 COL3A1 COL5A1 COL5A2 COL5A3 DCLK1 DDR2 DST ECHDC1 FGF2 FHL1 FILIP1L FSHR G0S2 GLCE GPAT3 GRB10 GSN HIF1A HIF3A IL1RAPL2 LAMC1 LIMA1 LPIN1 MARK1 MME NSMF PDK4 PFKFB3 PID1 PLXNA4 PTPRK RFTN1 RGS7 RIN2 RNF144A ROBO2 SCD SFXN1 SGIP1 SLC24A3 SLC25A33 SMC1A SYNE1 TBX15 THBS1 TMEM236 TP53INP1 TPT1 TXNIP ZDHHC2 ZFHX4

Column: 12864_2024_Article_10913.nxml-Table_4-Gene
Genes (48): CAMK1D COL5A1 CRIP2 DBN1 DKK2 DLG2 DMRT2 DST EBF2 FAP FAT4 FAU FGF7 FILIP1L FLRT2 FN1 GLIS3 GPM6A HMCN1 IFRD2 ITGBL1 LSP1 MAP1A MAP1B MMP16 PDLIM7 PHLDB1 PKD1 PTPRK ROBO2 RRBP1 S100A4 SELENOP SEPTIN5 SFRP4 SRRM2 STXBP6 TBX15 THBS3 TNFAIP6 TPT1 TRIP10 TXNIP UBA52 VCAN WSCD2 WT1 ZC3H10

Column: 12864_2024_Article_10913.nxml-Table_5-Gene
Genes (45): ABCC9 ABI3BP ADIPOQ CACNA1C CCND3 CCSER1 DKK2 DLG2 DMRT2 DST ELMO1 FABP4 FAM124A FAP FAT4 FGF7 FILIP1L FN1 GLIS3 GPM6A HDAC9 HMCN1 IGFBP7 IL16 ITGBL1 KCNB2 MAP1B MMP16 PDE1C PDE7B PKD1 ROBO2 SEMA5A SFRP4 SIPA1L2 SLC8A1 TBX15 THSD4 TNFAIP6 TPT1 TXNIP UBA52 UNC5C VCAN WSCD2

Column: 12864_2024_Article_10913.nxml-Table_6-Gene
Genes (18): ABI3BP AHNAK ANK2 COL5A2 DLG2 EBF1 FABP4 FKBP5 FN1 FYB1 GPC6 HMCN1 PLXNC1 RGS1 SELENOP SRGN TSHZ2 VCAN

Column: 12864_2024_10913_MOESM3_ESM.docx-0-Gene
Genes (7): FABP4 KLF12 PTGER3 S100A4 UCP1 UCP2 UCP3
